Gene lists read by software from the paper's tables and supplementary files (Rummagene). Names were converted to human gene symbols, whatever the organism studied; row order is not kept.

Genes (634): TGS1 AKAP11 SORCS2 VSIR ST6GALNAC6 SLC37A4 APC2 CNOT1 PIP5K1A RAB23 RNF216 ZNF410 TM2D3 SIPA1L1 UQCR11 TDG GLCCI1 SCAF4 PRP4K GIT2 SSB SCYL2 ANKS1B CAMTA1 MICAL3 GPR153 KRTCAP2 CAMKV OGFRL1 CLPTM1L UNC13B RIC3 RABEPK IDUA ARHGAP21 STRBP TMEM132A BANP VPS13B DBN1 UAP1 WDR4 TMEM229B HIVEP3 WDR20 TMEM39A SCRIB TPX2 TIMELESS IL34 TTK UCHL5 SPPL2B PRPF40B ETV4 ADCYAP1R1 HECTD2 CDC26 UBE4A LRP10 CCDC39 HELZ MBIP COL26A1 PHF1 STAT5B ZFYVE21 ARNT2 OTOF SPAST CENPQ MED25 FOXG1 CACNA1G ACBD4 TENT2 SBF2 MAST3 USP45 ZZZ3 COQ4 PFKP ZMYM3 PXMP2 SHISA5 GTF2I TJAP1 KCNT2 DOC2A PRPF40A SLC4A3 PEX26 BEND5 SLC35B1 VPS54 PIK3CD DTNB SUFU SMARCA4 ADCK5 SMNDC1 BLVRA MRC2 KCNQ2 MBD6 CLINT1 CAMK2B CEP295 SEPTIN6 RGL1 NAA50 MRPS10 AMMECR1L TENT4A INAFM1 API5 WNK1 CEP95 PRPH TIAM1 RABGEF1 ARHGEF25 CCDC59 PCBP3 IGF1R CARMIL1 TRIOBP MRTO4 FAM221A KCNC3 CHD2 RXRB GAA TANK TUBB2B INPP5B TSLIG3C MIB2 DNAJB2 GBF1 CDC27 UBAP2 NUDCD1 ABL2 ALKBH1 USP31 MYO9B FLII TNFRSF19 AGO1 DLGAP3 NOLC1 RWDD4 FOXP4 ARIH2 STK10 CDK12 NCLN ATAT1 FKBP2 SCAMP3 AGFG1 VDAC3 PDCD6IP FBXW2 SAFB2 FAM3A BRD1 TRIM3 DCAF4 APOE INTS13 KCNMA1 DDX51 PCED1A ZGPAT RTEL1 CC2D1A DDI2 ZNF746 ZNF445 AARS2 IPMK TBC1D2B RABL2A FN1 ADGRE5 INPP5K CLOCK DDX54 PLAGL1 SEC24D TIMP1 NSD3 STAU1 SETD4 PUM2 PHC3 WASHC3 FAM227A SLC19A1 PLK5 BAZ2A MTSS2 STN1 RAD51AP1 CTU2 PLEKHN1 ZMYND8 DHX9 ASTN2 TMEM161A ZC3H11A SORT1 HDAC9 CSNK1G3 KIF2C E2F4 PSAP RAP1GAP GOLGA2 KANSL3 GRIN3A TSSC4 KNTC1 CELF5 USP9X RNF41 MAN2C1 POLD4 VASP PDE9A CEP19 LRBA NT5DC1 SLC25A27 HMGN3 SUCO SEPTIN8 OTUD4 GTF3C5 SLC8A3 MTG2 MIER1 RBM26 DLG1 LMTK2 TAB2 GEMIN5 TRAPPC13 GATAD2B ESD NRF1 SRC OGT MED1 STRN4 UHRF1 EPS15L1 EGFL8 ZNF521 APTX ZNF496 ZFP90 CIZ1 PIK3C3 HDAC5 FRMD8 CBLL1 GOLIM4 GMPR2 GPR180 TLE2 ZNF512B MAPK9 SRSF12 NUBP1 NUDT4 HIRIP3 SZRD1 MTMR2 NPTN RFC1 SEZ6L INSR ZC3H7A MFSD11 SLCO2B1 HDAC10 SYT3 CDK13 SNPH SPTBN4 ERG28 YPEL4 DVL3 CDC25A LYPD6B ASB1 VARS1 MYCBP2 TFB1M FAM135A RABGGTB SETD5 TNIP1 CRHR1 BMAL1 SHANK3 ZNF286A CDK5RAP2 EPHA7 CACNA2D2 C2CD2L DNAAF9 FAM219B WHRN ASB8 CCNE2 TVP23A JAKMIP3 ACHE TCAIM DYRK1A INTS10 USP36 DOCK7 CSPP1 RHBDD3 CASP2 PPP1R12C MORN2 IFFO1 GOLGA3 NKAPD1 SLC29A4 MRPL55 TRIQK TRIR CTCF ACBD5 FEZF2 EPN1 WFDC2 CASKIN2 TCF12 ELF2 HOMER3 PCDH19 SLC35B4 ING3 DBNDD2 R3HDM2 VEZT ENTPD4 BAIAP2 LPGAT1 MICAL2 RFXANK TBKBP1 ZNF18 SFPQ SGTA FOXM1 PPP2R3C UNC79 USP10 ISCA2 PLA2G15 RARRES2 DNAJC4 EDC4 RPS6KA6 B4GALT3 SLC44A5 PXK INPP4A OAZ2 RERE SPATS2L RAB3IP LRRC56 MTPAP EPHA5 THBS1 PWWP3A TSPYL2 WNK3 PLCH1 AIRIM ORMDL3 FAM219A GALNT7 THRA TDRD7 MKRN2 KICS2 TMEM67 WDSUB1 RBM5 RIMBP2 SH3GL3 SMURF1 ACTR3 CSNK1G2 NUSAP1 CAPN15 PRRC2A RNF10 TLE3 ROBO1 PCLO MYO5B CCDC62 PPP3CB HEXD ZC3H13 ALG3 SNX11 PGAM5 FER MED16 NECAP2 SCAF11 GRK6 MEIS2 NSMF CNNM3 CIT PLEKHG2 MMS19 COX18 DEPDC5 HIPK1 MMP17 ZNF692 SHROOM2 SNX27 BAG6 ATP7A DHRS1 PHTF2 AHDC1 IL3RA LRRC28 ATOSA CLGN C1orf216 SPHK2 DDRGK1 CDK5RAP1 SEC24A KEAP1 EPB41L3 KCTD6 TAF1C AIFM2 USP24 F8 RAD17 EMID1 DRAP1 SYT6 OAZ1 CAMSAP3 BECN1 CACNA2D1 TSTD2 TBC1D5 HBS1L DHCR7 ACSL5 SETD3 RAB4A ZNF641 HIP1R ATG9A USP16 ARHGEF11 ITFG1 DGKQ ZMIZ1 TOX3 SORBS2 STMN4 BCOR BDH2 NSUN6 BEGAIN COL18A1 HSF1 TRERF1 KLC1 PCNP BBS10 UBR4 MAPK8 TIA1 RBL2 CRLF1 GRIA2 KIF21B ZNF266 ZBTB48 UBE2F ZFP2 TMEM138 CEP15 VAMP4 SYN1 MTIF3 ANAPC5 C17orf75 ACSL4 DCLK2 ERICH1 GLYR1 TAF1 SNRNP70 SLC4A10 TRRAP FAU SLC4A1AP FBXO21 TANGO2 ERCC8 NFAT5 RBM3 SLC15A4 CRYZL1 NCAPH2 AFF4 ZCCHC7 CHFR CXCL12 ZBTB14 OTULIN AFG2A SUN1 ADGRB2 ENAH CAP1 EDRF1 MINAR2 CARS2 SEMA6D ERAL1 IKZF5 ABI1 MIEF1 COG3 PPP1R16B WIPI1 HOMER2 GLMN CPNE2 ZDHHC23 CPSF6 POGLUT1 ZNF382 NPAT GNB1 SLC35F5 RALGDS RBMX PPP6R2 SLCO5A1 NFKB1 RBM8A CTC1 ANK3 FGFR2 SLC7A6 SHROOM3 CHRDL1 TRMT44 ZNF426 AGPAT5 EML5 PHF23 RBM42 TFDP2 USP33 MIER3 HNRNPK CHD5 PEX19 LCA5 EPB41L1 SOX6 VPS9D1 HIPK3 C11orf68 FNBP1 SLC7A4 SLC9A9 ACTR5 CAMK2D ALKBH2 SEMA5B KAT2A RPUSD3 ARRDC1 FAM234B HNRNPUL1 ZNF23 THOC5 NARS1 NUMBL NFE2L2 ZDHHC13 ARFGAP3 RYK LENG8 RALGAPB MSH3 CELSR3 MINK1 FXYD5 GATAD2A RPRD1B PTPN11 DYNC1I1 GJB6 NOC3L DCAF11 TATDN3 RBFOX2 FKBP7 CHKB CHRNE NUCKS1 ADARB1 TSC1
Column: 13293_2025_744_MOESM3_ESM.xls-3SS-Gene

Genes (438): TTLL1 SEC31A ADGRL3 NRROS RDH11 VEGFA SPSB3 NFYA UVSSA FUBP1 EHBP1 ABCC8 PROM1 RSAD1 UIMC1 CAMK4 ZNF382 STRADA ZPR1 FRMD6 SEMA6B FGFR1 FLAD1 DDX20 SLMAP WDR44 SPRED3 PLP1 APTX MZF1 ST3GAL4 KBTBD11 BOD1 TIE1 XRN1 HMGN3 NAGA FBXO6 HMGA1 DBP PDCD6 AMDHD2 TSLIG3C SLC15A4 ADCK1 TRAK1 ASIP PFKP ADD1 ESF1 SIRT6 WDR26 DDX46 CCNT2 TANC2 BAZ2B AMZ2 CBFB COQ7 IP6K2 PNOC SRSF11 USP9X AIRIM TERF2 PLEKHH3 GLS2 ZNF329 PRKCSH CDC23 STARD3 APLP1 ZNF426 TFCP2 B4GALT4 FAU YTHDC1 ING4 ATXN2L KREMEN1 ICA1 NUP98 EPS15 RNF126 FBXO44 SRR PLEKHA1 COP1 STX16 NSFL1C ZMYM1 NUBP1 PARK7 SPEN TIAL1 MCF2L ADPRM WSB1 CFAP97 ACAP2 PSD NACC1 PCBP3 SEPTIN5 RBM26 SCN9A MYNN SAFB2 ADGRL2 GFUS LY6H CHD5 CORO1B TM2D2 GATAD2A DSCAML1 ENPP2 PLD3 GGCT ELP5 AZIN1 SH3YL1 AKIP1 CLCC1 AKAP8L ATG4A AGBL5 MSL3 HSD3B7 R3HDM1 HNRNPC LRSAM1 TRA2A MPC2 RBBP8 GMPPA TRMT9B KLHL8 KANSL3 NAA20 KXD1 NSD3 C20orf96 CNOT6 KALRN MADD MAPK10 HSF1 ZBTB6 RHEBL1 ANGPT1 KCNH1 VIRMA MGAT5B PDE9A UHRF2 DEPDC5 TBC1D10B FAM53A PSMD4 TRIP12 ABR RNF112 MAN2A2 ANKRD10 RAB23 CTHRC1 CYB5R1 MAP7D1 HDAC10 CTTNBP2 FKBP7 ESCO1 SLC36A4 LRRTM1 HERC2 ZC3H11A YES1 PCYT2 NETO2 PARL NEURL4 NUP160 USF1 B3GNT5 SEMA6D HEATR6 ZNF445 PWWP2B SCAF4 MAU2 PPP2R3C PRICKLE2 ADGRB1 POLG2 RBM3 MIEF1 NRXN1 DIP2C MAST1 ZNF598 SLC25A14 ST6GALNAC6 RAD18 RPS6KA6 ZNF644 BECN1 AP4M1 GIT2 NGDN PDSS2 BCL2L11 INTS6 ERC2 IPCEF1 WDR4 DNM1 TMEM63C USO1 MPHOSPH9 ALG8 ATP2A2 CYB561D1 CCDC120 LAMTOR3 GPR153 CNBP CYLD DLG1 ADARB1 MID2 SLC16A7 NDUFAF3 RPS6KB2 SHPRH FAM135A GRIK3 INTS7 ERI2 ALG11 SPEG TUBG2 MAPRE3 SCN3A OTOF PIGN ZNF778 WBP1L UFSP2 POU6F1 DPH5 MYT1L ATP5PF ATF7 APOE SUN1 IDNK PHLDB1 MYCBP2 SMUG1 BIRC6 KLHL4 CAMKV ZNF180 STAT1 FHIP1B TRANK1 SELENOO CHUK FOXRED2 AFTPH GAA EED ANK3 DNAJB2 SLC7A6 KCNN1 HEMK1 HIPK1 UBTF TCF4 GPS1 SCAF11 RNF152 LIMK2 BRPF1 USP19 MOCS2 HDAC4 RAD51AP1 ZNF266 PLPPR2 ZER1 PPP4R3A SLC35B4 LIMCH1 NDUFAF6 SIK3 MBD3 EBF3 ALKBH3 COQ10B ZMYM3 SRSF7 TTC14 PFAS ACTR6 PYM1 ING1 MGAT4A MMAA NUP93 SS18L1 GOLGA3 PIGP MAPKAPK5 CBLN2 TMEM169 TOP3B DLL3 TIA1 GBF1 SLC37A4 TMEM134 SLF2 FHIP2B LRFN1 CNTN5 FAM149B1 PANX1 FIZ1 NRXN2 ASMTL COQ8B SPNS2 RBBP5 EDC4 MEIS2 MAK16 FIBP CACNA1G TMEM266 PUM1 SELENOH PHF20L1 RHBDL1 TMEM205 LMAN1 CARD9 FARP1 FKTN HOOK2 APBB1 RTEL1 TPX2 SORBS2 TFPT MOK BCL11A TLE2 TRPC4 MATK MRPS21 PTPRU RNF121 GIGYF1 RBM10 NNAT ATAD3A TSSC4 EPS15L1 KIT ADGRB2 ARPP21 FUZ ITFG1 ARHGEF2 PDZD11 TNRC18 TCTA RALGAPA1 ITPR1 TYW5 CAMK1D ACTL6B UFD1 AP2M1 CHD2 C17orf75 KCNQ2 UPF3B GOLGB1 ELOVL2 RPH3A DNAJB12 ACBD4 LCA5 SCMH1 PPFIA1 LMO2 FAM219A PPRC1 MED12 RBM4 MTMR12 CBLL1 KLHL27 ZC3H7A GRIP2 STK11IP COX6B2 AARS1 KIF2A PPIG WNK3 SLC67A2 GPR155 VPS16 COMMD4 TEDC2 SLC25A27 CTIF RSPO2 NSUN5 PM20D2 CPSF7 PACSIN2 HRH3 SLC4A7 SH2D3C ALMS1 CABIN1 NIT1 SEPTIN10 TSC1 CNOT4 SOX5 LRCH4
Column: 13293_2025_744_MOESM3_ESM.xls-5SS-Gene

Genes (777): SCARB2 ILK ARL6IP1 DNAJA4 FAM219B GNA12 TOX3 APP POLD2 HECTD2 FAAP20 PSMB3 NLGN3 MARCHF8 NAV3 RAB26 DCAF4 TAF11 SAR1B KIF23 CNOT10 CAMSAP1 CLPTM1L TIMM9 TALDO1 ARL10 BLOC1S1 SMPD3 ARFIP2 AKR1A1 INTS10 DCAF11 BAK1 DDX50 TWF2 ENTPD6 ATAT1 CADPS KCNK2 VGLL4 PIAS2 RABAC1 PLPPR3 ARHGAP4 ICA1L BCL2L12 GZF1 TWSG1 STARD3 ZMYND10 ALDH6A1 ZHX1 PPHLN1 TYRO3 SGF29 TSPAN11 RPS18 CARMIL1 BTBD10 PTPRS VANGL2 BTBD1 ZNF280D PSMD11 DNM1L ATP13A2 IGSF8 MED14 NT5M PSMG2 GALNT18 CEP295 PIGQ YKT6 B3GAT3 SNF8 ACAP1 WDTC1 MAPK14 DDHD1 IGSF11 USP32 TFB2M RBFOX1 ANKRD12 SKIC8 DPYSL5 SCN3A SIPA1L1 CTNNA2 CRELD1 COG7 SENP7 NARF EPN1 HDAC10 OXSR1 PEMT FKBP7 NUP43 ITGB3BP LHPP MPZL1 NR2C2 PNPO ST18 USF2 ELMO1 GTF3C2 IMMT SCRIB RABL6 PCM1 LIAS CYP7B1 ZSCAN25 MAPT ACD PODXL2 DPY19L4 ST3GAL5 NAGK NEURL1 KALRN NPHP1 MRPS18B VIPAS39 EIF4A1 TRAPPC1 RMP24 TRPM4 ITM2C DCLK2 ERC2 MLH3 TSPAN17 DYRK1A GRIP1 CACNA2D1 PNKP RNF217 SPIRE1 ZNF354C ST3GAL4 KYAT3 CYB561D1 TOMM70 ITPA SEC22A MPDZ LRRC8C GCLC ATG4A PCYT1B GRIA3 MACO1 YPEL3 SCN2A AKTIP FAM53A CSTPP1 ERAL1 NSMF SUGP1 RNF111 DALRD3 SATB2 EXT2 ERLEC1 GRIA1 HSD17B8 MDH2 WBP1L PITPNM1 BCL11B NSMCE3 TTBK2 CCDC97 RRN3 SLC6A11 GLYR1 PLXNA3 SPNS2 KDM4A MEMO1 NCK2 DCTN5 SCMH1 EGLN2 SMARCE1 GOLPH3 ASCC1 STARD7 NBR1 DHRS1 LATS1 RHBDL3 ADAT1 AARS1 ADGRL1 RNF38 ADAM19 ZMYM3 CHD5 ZNF263 DBT CUL1 SEC11C TCAIM LYPD6B APPBP2 SETD4 CPEB4 SPRYD7 PTK2 SCUBE1 ATCAY CAAP1 KARS1 USP45 CAMK1G GEMIN2 TMEM50B TMEM68 UBE2G1 MMD2 TFDP1 FBXL5 LLGL1 NUP160 OSBPL6 MINK1 LARS1 TMEM63C FYTTD1 TMTC4 PLBD2 CRLS1 CREM PSMA7 THRAP3 CEP120 QSOX1 CDH8 CHD6 FAM151B IQCB1 SIRT6 SPTBN2 CSPP1 ADAM15 TIAL1 KIAA0319 PTPRZ1 SLC25A3 GALNT11 MED27 NRBP2 SPAG9 DNAJC4 DCUN1D4 DOCK7 BIRC6 SLC35E1 ZDHHC2 OSBPL11 THSD1 EEF1AKMT2 FAM76A PXK ZNF641 SEC23A WDFY2 PPARGC1B OTUD6B OGT CACNB3 NRXN2 SLC39A14 CENPI SCG3 TCF3 SUPT6H ST8SIA2 MEF2A SLC25A10 NCALD CALB2 FGD4 ANTKMT FGFR1 EHD4 TUBB2B REEP1 XRCC6 MRPS27 ELF2 KIFC3 IFRD1 PKD1 TENM4 SERPINI1 MTFMT FBXL3 MED15 SNX24 GTF3A ARSB PIGU SS18 EEF1D B4GALT6 YY1 MTRR PPP1R17 FDXACB1 PTBP3 UBA3 RALBP1 PAFAH1B3 CADM1 EAPP GALNT14 AP4B1 FYN ZNF317 IVNS1ABP SCAMP1 NSG2 CDK10 CALU SCARB1 ATP6V1H NSD2 SHTN1 SLC35H1 H2AZ2 CR1L CAMK1 SAMD8 INTS13 SLC16A7 CHURC1 BCL9L ATOX1 SESN1 SECISBP2L MACROH2A2 TXNL1 LIMK1 GNPDA1 PCMTD1 ZFP57 SLC60A1 COPE SAMTOR SUN1 MAN1B1 TBC1D31 MAF1 SANBR EML2 DDX31 TSPAN9 CHST10 PPFIA2 GAD1 BCAP29 ARHGEF25 GAS7 CDC42BPA PM20D2 PPP2R2B PIP4K2C SPPL2B NXPE3 PEX14 SEC31A CPNE4 PDGFRB GLRB NARS1 NAT9 PEX5L TJAP1 WDFY3 ATG13 HNRNPA1 PDZD4 PHC1 ACVR1 CEP63 CCT3 CEP83 OSGEP DMAC2 APH1A ARPC4 UBE2F ACTL6B DNAAF9 SLC27A3 CAMSAP3 NCDN GRIK4 ZNF180 LYPLAL1 SCN1A PKIA DYNC1I1 DPYSL4 KLF12 EARS2 PCYT1A POLH SLC25A4 MTERF2 CD48 HSF1 MTA2 PARP6 PSMD6 UBE2M LRRC40 GRIA4 RNF215 TANGO2 CUX2 TSGA10 DOLPP1 GUCY1B1 UNG TRIP12 GABBR1 RIPOR2 MDH1 ITGB1BP1 TAFA5 FKBP2 RALGAPB MAPK6 TFDP2 SYNJ1 WDR70 SPRTN DNAJB6 RARS2 SERPINE2 CYFIP1 ABCA2 TRIM37 SESTD1 IREB2 FAR1 ARL13B CCDC85A NUDT3 SLC7A6OS COQ2 RXYLT1 POC5 DESI1 QTMAN PCBP2 TCEANC2 PSD TRAPPC4 ZPBP2 EPHA5 RBBP5 NUMB ZYX AK4 CTBP1 P4HA1 MARCHF2 MLLT10 RAB11FIP4 ACSL6 AP3S2 SLC2A8 PSME4 SYT5 DLST MAVS ACTR10 TOMM40L SLC7A2 CYTH2 ELP5 SEPTIN2 COX6B1 ARMCX2 ASH2L POLR1E EDEM1 INO80 NAA30 RFNG UBE3B ZDHHC18 CACNA1D ERGIC3 HPCAL4 DEPDC5 PKM GNE MICAL2 GUF1 AP3M1 PLEKHA1 ERI2 SRCIN1 MTMR1 GALC HS6ST2 MAPK9 SH3KBP1 MRPS35 ALKBH7 ATP9B PPP2R3A UBXN2B SCAP EPS15L1 PLAA ADRM1 CTNND2 STK25 PPP1R7 ST6GALNAC3 KIFAP3 APAF1 SLC17A7 DGKI CBFB FKBP4 POLR3H TAB2 HOOK2 TMEM147 RETREG2 CUL9 HMCES NADK2 SPSB3 NCOA1 DRC2 REXO5 BBS5 ZC3H14 PHKB ARFIP1 TNR SWI5 CCDC62 UBAP2L AP2S1 LMTK2 COMMD7 LRRC73 STX3 KCNK1 MDM4 CTNND1 SOD2 ERC1 GOLGA4 RAD52 SNX4 SFPQ DOCK6 KLHL20 GABRG2 PSMB4 INTS4 DNAJB2 PAK5 RNGTT PFAS MPI ITGA6 CHD2 ATOSA AGPAT4 LRPAP1 NREP ANKRD46 RCE1 PDLIM7 GMPR PAPOLA CRAT TRIM65 C6orf89 RAD18 EFNB3 FUT8 SNURF EIF2S2 RECK TRMT6 HACE1 TSPAN3 AKAP13 KDM1A TXNDC17 XPR1 CYP2U1 FAM3C BEND6 B4GALT7 PMM2 SIKE1 BIN1 NTRK3 ABLIM3 BACE1 ADGRB3 TPT1 RPAP2 GABRA3 ALG9 RIMS2 FAF2 CAMK2B SBF2 TTC14 TXNL4B FBXO41 ASB1 MED17 ZFYVE9 CBLB DNM2 RBCK1 CPT1C NCAM1 GRIK1 LRRC27 NFATC3 SNTG1 CYRIA POLR3D SHOC2 SLA PTPN2 LHX2 THRB DCC ZNF644 TRMU HP1BP3 CAMSAP2 RNF181 ITPRID2 BCL2L11 SSRP1 EIF2D RER1 SOS2 PPP1CB NDFIP1 MAP3K10 COMMD9 PPP1R9A CYB5R1 ULK2 FDPS AMDHD2 SLC35B2 STN1 TMEM192 SLAIN2 USP22 SLF2 WRNIP1 TIMM21 FKBP1A ZNF282 MRPS11 ABHD2 PLEKHG2 USP46 CSDC2 SRP72 TANC2 TOM1L2 DNAJC8 FAM221A TCF7L2 ADGRB2 VEGFB PPT1 RELCH VPS26A MYCBP2 RNF10 AREL1 ESCO1 ARPP21 EZH2 SMARCD3 UBXN2A LARS2 TMEM87B ATP2B1 DRC3 PPP2R5E ZFAND5 FBXO16 BACH2 VCAN PACC1 CBX5 TNFRSF19 ORC2 TPD52L1 KHDRBS2 FRMD4A KGD4 OTOF TARS2 MAP3K4 ARMC8 DOCK9 MTMR2 SHANK3 TCF20 MINAR2 KCNMA1 DLGAP4 DTWD2 CD200 IRAK1 MAPKAPK5 EIF4E SETD5 PTPN12 PTPN5 MYO9A RAB6A CASP2 GSTP1 DNM1 RAB28 NDUFA8 MBIP UBQLN4 RHOT1 MOSPD1 BANP PHTF1 SIPA1L2 FGFR2 HDAC5 MICU3 PYM1 PDE7A SPG21 ACTN2 MDGA1 TOR2A PRC1 DIP2A CAPZB NT5C3B MINDY3 SPG7 SMARCA2 ANKRD13C SLC20A1 ASRGL1 UBE2H GCDH SERINC2 RTRAF
Column: 13293_2025_744_MOESM3_ESM.xls-MXE-Gene

Genes (331): DDX39B TINF2 CELF5 NEURL4 MOK NPRL3 ZNF598 RECK B3GALT5 PURG PHF10 SCN1B AGBL5 ZC3H8 DISP1 WFDC2 MIOS SRR ZNF644 MADD ZC3H7A HSD3B7 PFDN6 NKD2 PIGH MBD6 GMPPA ERCC2 ZMYM3 DNM1 CC2D1B DHRSX CEP120 AMBRA1 LUC7L2 DAPK1 BICD2 GRIN2B NSD1 THBS3 MAP7D1 OGFOD2 SSBP1 C1orf146 HNRNPL RGL2 EGFL8 ORMDL2 JAK1 PI16 COQ4 CEP15 BRD9 SPHK1 CLCC1 NAA20 ZNF275 TTC3 DNAJC4 KCTD17 IL3RA ARNT LRRTM1 TIFA SAFB2 CCNE2 SMYD2 LMNA SFSWAP SLC2A8 ANKS3 PTCH1 NOTCH4 TRMT1 KDM5B AAK1 IQCB1 MAGI1 MRPL24 ABCC8 RABGGTA CTU2 ABCC5 HEXD UBE3A RNF123 OGT SIL1 LYAR FXR1 SEMA6D AFTPH INAFM1 TRIM39 GIGYF1 AMMECR1L RBM26 SYNM LMF2 ZNF511 SSBP4 PABPN1 TCTN1 RANBP10 MOSPD2 PPP6R2 NXF1 RSAD1 JPH4 ELAVL2 HNRNPU OGFR SHANK1 PCGF6 PUSL1 MCM2 IDNK GABRA2 LDB1 SLC35B4 TMED4 ASRGL1 C1orf216 TMEM33 TNFRSF19 NT5DC1 GIT1 XPO5 ATF7 SHANK3 QSOX1 DDRGK1 WIPI1 ELK4 NUP210 EFEMP2 CCDC166 SNPH GOLGA4 NECAP2 ZCCHC7 MAN2C1 PEAR1 CSTF2 BTBD9 ETV4 SETD4 TMEM106C ATOSA NOC2L ZBTB35 TSR3 POLR2F TRPM3 MICAL2 SYCP3 ZNF426 HCN3 CDC25C PCYT2 LNX1 PLK5 NUDT22 MAGT1 GLT8D1 FAN1 CDCA3 CELF2 TAF1C CARS2 STRBP MZF1 ZFAND5 MKI67 CASP2 C1QTNF5 TCHP MPND ADPGK PSMD11 IRF3 MEF2D CYB561D1 MSL3 DNAI4 ARHGEF28 EIF4G3 VPS11 ZNF778 PDCD4 CLK1 SEPTIN5 TIAL1 ARGLU1 ANKS1A SLC25A28 HYAL3 ARHGEF40 HSF1 GTF3C2 SPHK2 PXDN ZNF142 MAU2 RCBTB1 TAF6 PDZRN3 COMMD9 CEP85 CHD2 FBXW5 RPRD1A MAGED2 HNRNPA1 ALG8 KIF20A PCM1 RHBDF1 GTF2IRD1 SPEN AEBP2 SCYL2 CXXC5 SEMA6B PDS5A HRAS AMDHD2 CEP95 BORCS8 GRAMD1B LRRC56 KIAA0408 HDGFL2 PTDSS2 FUZ SLC19A1 AGAP3 BTD DDX20 REV1 GTPBP3 CAMTA2 USPL1 BSN TFDP1 AGER CRLF1 ZC3H11A YPEL4 VIRMA TYMP BCL2L11 AKAP8L RCE1 MIER2 PARD6A USO1 DDX56 RSBN1 MATK SMARCC1 PSTK SYPL1 TMEM143 SLC27A1 KIF26A DCUN1D1 RAP1GAP CCDC120 TAF8 PWWP3A CYB561 PXN DTNB MCF2L ARSL ROCK1 LY6H CTXN1 UBL4A RNF20 GFM1 HOMER3 USP29 SLC35F5 PHF7 ASIP SCN3B RFX7 PKM HM13 ZC3H12C FCHSD1 UIMC1 TMEM39B DNM2 RECQL TRPC4 SEPTIN8 MED14 PPP2R3C PHF20L1 ZGPAT ABLIM3 ZNF384 RFX5 RUSF1 SEPTIN10 BRPF1 TMEM231 ZNF287 ARPP21 TUBGCP6 AMZ1 MIER3 MLST8 CSNK1G2 TAB2 CBLN2 SNAPIN ZBTB6 MCM4 TRA2A USP16 ERLIN1 TIAM1 GPAA1 TOX TMEM151B BEGAIN VAMP4
Column: 13293_2025_744_MOESM3_ESM.xls-RI-Gene

Paper: PMC12337383 (part 2 of 2)
